Source: Rummagene, which extracts columns of genes from supplementary tables. Genes are given as human symbols even where the study used another organism, and not in the table's order.

Genes (216): ZMAT1 NCR3 H2BC5 TSPAN1 GFUS PTPRO TNFRSF9 AGR2 ARHGAP32 ETV4 FOXQ1 CALML4 CD300A ECT2 SCML4 BTNL9 BTN2A2 PI3 CLK4 ITGB2 DCDC2 USP44 TBX21 CDS1 AMPD3 ZNF318 GDPD5 PCDH1 TUFT1 ARHGEF16 MLPH FUT2 CNTFR ACSM5 CDC6 MYO9B ACP5 FLRT2 ZKSCAN4 ACSM3 FXYD3 AGER CPD CCM2L TLCD1 ELOVL6 STYK1 NXF1 OXER1 ALPG OLR1 USH1C IFI30 HBB MMP12 ABCA12 WDR91 EXPH5 SLC15A3 TMEM45B H4C9 SPATA13 KIF4A SLC7A11 RBP7 AIF1L GH1 PRKCI TTN CLEC17A RFTN1 CTC1 CHEK1 NQO1 TMC7 PTK6 H2BC21 HTR1D AGR3 S1PR5 ITSN2 LAPTM5 SIM2 CDC42BPA SPINK5 MISP CGN PLXNA2 PLCG2 CCL2 TLR6 COL4A3 AJAP1 FMNL3 IRAG2 UBXN10 SLC9A2 IQGAP3 KEL MUC5B BTG1 FGFBP1 FCGR2B CMTM8 ALOX5AP PLIN1 ZBTB40 SMAGP NPY1R CORO2A MYBPC3 CAPN2 SLC7A10 FHDC1 MAP3K14 SACK1H NCF2 C1GALT1 LAMA3 IL16 C12orf42 SLC4A11 VENTX CAMK1D RALGPS2 MAL2 RNF166 GGA2 CA13 PBK EMP2 H2BC12 NEURL3 AICDA ABCA13 CAPN5 TOX3 GPSM2 GSDMC PPP2R2C DENND3 TBATA ATP2C2 TFF2 H2AC6 B3GNT3 FABP4 PDE2A ZNF676 CAMK2N1 LRRC31 CDH23 AKAP7 SNX22 NMU H1-2 ZBTB32 MCEMP1 PPP1R9B PSCA PYGB RAB42 PSTPIP1 SLC25A45 CEACAM1 PNLDC1 CD300LF BAALC ABHD17C LYVE1 FCER1G FCGR3A YPEL1 PLEKHA2 CD36 SLC16A6 ATP6V0D2 ENTPD8 TMEM26 PLA2G7 CHODL NEK2 MUC1 PDE5A TP53INP1 GYPC TRANK1 NLRC5 GALNT12 HAVCR2 GALNT5 MST1R ACKR5 PLIN4 UBE2T DDC BCL11A MUC13 H2BC11 RAB25 TMEM131L CD68 ITGA6 SH3TC2 GLYAT ANKS4B SPDEF ERN2 ADRA1A LIMD2 ANLN KCNK1 RFX4 BACH2 PLAAT2 TRIM22
Column: aging-12-103698-s003..xlsx-Supplementary_Table_1_Common_d-Gene
Caption: datasets (GSE28735, GSE62452 and TCGA), there were 222 differentially expressed genes (DEGs) in common (**Supplementary Table 1**)

Genes (47): AGR3 CD36 FABP4 ENTPD8 HBB DDC MMP12 SLC7A11 GLYAT ACKR5 SLC9A2 NMU COL4A3 SPDEF TBX21 PPP2R2C CLEC17A ABCA12 KEL MUC5B PLAAT2 FXYD3 SPINK5 AGR2 TBATA NCR3 TSPAN1 ADRA1A PSCA CCL2 CCM2L ALPG AIF1L SLC7A10 PLIN4 AJAP1 ERN2 FGFBP1 AICDA TFF2 PLIN1 MUC13 NPY1R ANKS4B LRRC31 C12orf42 PI3
Column: aging-12-103698-s008..xlsx-Supplementary_Table_2_heatmap-Unnamed_0
Caption: the differentially expressed mRNAs to better differentiate normal tissues from PC (Figure 2B and **Supplementary Tables 2**)

Paper: PMC7585105
